Paper: PMC9832126
Gene lists read by software from the paper's tables and supplementary files (Rummagene). Names were converted to human gene symbols, whatever the organism studied; row order is not kept.

Column: 41598_2022_26897_MOESM4_ESM.xlsx-Sheet1-Aging-related_genes
Caption: Human Aging Genomic Resources 3 (Supplementary Table 1). We identified 1567 arlncRNAs (Supplementary Table **2**)  Supplementary Table 2
Genes (29): TAF1 TFDP1 JAK2 FGFR1 MED1 LMNB1 HELLS BUB1B BRCA1 BCL2 SOCS2 PLAU RICTOR PIK3R1 CREB1 A2M ERCC6 PIK3CA KCNA3 PTEN BRCA2 NGFR FEN1 CLOCK CCNA2 FOXM1 ATR ATM TOP2A

Column: 41598_2022_26897_MOESM3_ESM.xlsx-Sheet1-Symbol
Caption: 307 aging-related genes was obtained from the Human Aging Genomic Resources 3 (Supplementary Table **1**)  Supplementary Table 1
Genes (306): C1QA MT1E APP NUDT1 SUN1 FOXO4 HSPA9 PLCG2 CREB1 APTX NFKBIA RAD51 S100B GHRH ERCC1 NOG FOXO1 AGPAT2 ADCY5 CDC42 MXI1 CCN2 POU1F1 GHR EMD SNCG SOD2 GSS BAX COQ7 PTK2 ERCC8 PRDX1 CLU PDGFB EGF MAPK9 ERCC4 ATF2 SIRT6 PEX5 TCF3 GTF2H2 CDKN2B NCOR2 FOS PTEN LEPR NRG1 PROP1 TPP2 NFE2L2 UBE2I UCP3 HSPA1A PTPN11 APOE FGF21 PRKDC TOP1 GCLC HTT DBN1 GSTA4 BSCL2 TP53 FAS TFDP1 BLM MAPT TERT INSR STAT5B EEF1A1 FGF23 CEBPB DLL3 MAX SERPINE1 POLD1 TP73 UCP1 PCK1 TFAP2A GCLM ATR PDGFRB BRCA2 ARHGAP1 PAPPA BMAL1 A2M HOXC4 SIRT3 NCOR1 IFNB1 ATP5PO POLB ERCC6 ERBB2 TRAP1 TP53BP1 CDKN2A PDGFRA GDF11 TNF RECQL4 NFE2L1 NBN MXD1 TERF1 HRAS STK11 RGN JAK2 PIN1 GRN VEGFA CREBBP HSF1 MAP3K5 TERF2 IGF1 SQSTM1 HOXB7 BMI1 GSK3B DGAT1 KL RELA SIRT7 SLC13A1 CDK7 AR PCNA RAE1 HDAC3 CDKN1A UCP2 NR3C1 PPARA PSEN1 PDPK1 NFKB2 EPS8 FEN1 PIK3CA PIK3R1 PTGS2 EIF5A2 BUB3 POLG LMNB1 POLA1 APEX1 STAT5A SOD1 H2AX CTNNB1 PTPN1 SUMO1 CACNA1A MDM2 PYCR1 CTF1 MAPK14 IGF1R CEBPA ABL1 TOP2B GPX4 WRN GRB2 BAK1 HIC1 HSP90AA1 VCP MAPK8 MIF ESR1 TOP2A TP63 JUND HSPA8 PPM1D TGFB1 ERCC5 SIRT1 APOC3 BUB1B HSPD1 IL2RG MTOR CHEK2 PRKCD EFEMP1 SST RPA1 CISD2 IGFBP2 PCMT1 RB1 LRP2 IGF2 MLH1 BRCA1 HDAC2 FOXO3 AIFM1 STUB1 LMNA MT-CO1 LEP SOCS2 KCNA3 IL7 GH1 CLOCK AGTR1 XRCC6 XRCC5 JUN NGF MSRA PARP1 UCHL1 SDHC EP300 SHC1 HTRA2 CAT EGFR TRPV1 IRS2 EEF2 ATM HELLS MAPK3 PML CDK1 FLT1 GSTP1 UBB AKT1 ELN DDIT3 PLAU EPOR ERCC3 PMCH ERCC2 RICTOR E2F1 TAF1 IL7R HBP1 HIF1A TXN HESX1 IKBKB PPP1CA GHRHR SIN3A XPA MYC HDAC1 SP1 TOP3B IGFBP3 EEF1E1 ZMPSTE24 NFKB1 RET EGR1 PPARG PIK3CB INS MED1 STAT3 TBP RAD52 PTK2B BCL2 NGFR FGFR1 IL6 CSNK1E HMGB1 CETP YWHAZ IL2 BDNF PON1 GPX1 FOXM1 HMGB2 IRS1 SSTR3 CNR1 PRKCA GSK3A SPRTN GSR HSPA1B PPARGC1A CCNA2
